Paper: PMC11725833
Source: Rummagene, which extracts columns of genes from supplementary tables. Genes are given as human symbols even where the study used another organism, and not in the table's order.

Column: pnas.2411348121.sapp.pdf-1-Country
Genes (5): FBXW7, KAT2B, MPG, GTF2IRD1, SNRPB
